Paper: PMC8010705
Source: Rummagene, which extracts columns of genes from supplementary tables. Genes are given as human symbols even where the study used another organism, and not in the table's order.

Column: mmc9.xls-Mitochondrial_proteins-Unnamed_4
Caption: SupplementalTable S8
Genes (48): COX7A2L, COX4I1, COX5A, NDUFS3, SDHB, COX5B, NDUFA13, NDUFA6, NDUFA10, PRDX3, UQCRFS1, NDUFS1, NDUFB5, CAT, NDUFA2, VDAC2, NDUFS7, SNAP23, NDUFB11, NDUFA5, UQCRC2, NDUFB10, SDHA, NDUFB4, NDUFS2, NDUFA8, COXFA4, XDH, NDUFAF2, COX15, CYB5A, NDUFV1, NDUFB8, NDUFS8, COX6B1, NDUFA12, NDUFB9, NDUFS4, UQCRC1, VDAC1, UQCRQ, SDHD, MAOA, VDAC3, GPX4, CYC1, NDUFA11, NDUFA9
